Paper: PMC12899656
Gene lists read by software from the paper's tables and supplementary files (Rummagene). Names were converted to human gene symbols, whatever the organism studied; row order is not kept.

Column: polymers-18-00423.nxml-Table_1-Board_Code; polymers-18-00423.nxml-Table_4-Code; polymers-18-00423.nxml-Table_5-Code
Genes (6): BAG6 C6orf47 CLIC1 GPANK1 MSH5 PRB3
